Paper: PMC12579638
Source: Rummagene, which extracts columns of genes from supplementary tables. Genes are given as human symbols even where the study used another organism, and not in the table's order.

Column: 12195_2025_857_MOESM4_ESM.csv--Ligand
Genes (35): ICAM1, LTB, CCL3L1, HLA-A, ICAM4, VEGFA, ENTPD1, CLEC2D, LRPAP1, HLA-F, HLA-G, BTLA, COPA, APP, CALR, ARF6, IL18, F11R, VIM, HLA-C, LGALS9, TNF, FABP5, TNFSF9, TNFSF10, GPI, MMP9, MICB, HLA-DRB1, ADAM28, MIF, SEMA4D, LGALS3, CD58, TIMP2

Column: 12195_2025_857_MOESM4_ESM.csv--Receptor
Genes (33): LILRB1, ITGAL, RPSA, ITGA4, AMFR, LILRA1, CD2, CD44, ITGAV, TNFRSF9, CCR5, SORL1, SMAP1, KLRD1, SPN, RXRA, KLRB1, TNFRSF1A, TNFRSF10B, HLA-DPA1, TNFRSF14, HCST, ADORA2A, ITGB1, LAG3, ADORA2B, CD72, PTPRC, IL18BP, TRAF2, CD74, TRADD, CD8A
